Paper: PMC13531312
Gene lists read by software from the paper's tables and supplementary files (Rummagene). Names were converted to human gene symbols, whatever the organism studied; row order is not kept.

Column: v1.xml-Table_1-Gene
Genes (12): ABCG2, CYP2B6, CYP2C19, CYP2C9, CYP2D6, CYP3A4, CYP3A5, DPYD, G6PD, IFNL3, SLCO1B1, VKORC1

Column: CPT-9999-0-s001.docx-0-Gene
Genes (14): CFTR, CYP2B6, CYP2C19, CYP2C9, CYP2D6, CYP3A4, CYP3A5, DPYD, G6PD, HLA-B, IFNL3, SLCO1B1, UGT1A1, VKORC1
